Paper: PMC10645931
Source: Rummagene, which extracts columns of genes from supplementary tables. Genes are given as human symbols even where the study used another organism, and not in the table's order.

Column: 41467_2023_43158_MOESM9_ESM.xlsx-B_Human_Porphyrin_Hits-gene_id
Caption: mismatch and (3) overlapping with at least one CHEX priming site. This led to 32**6**  Supplementary Data 6
Genes (89): ABCC6, ADARB1, ADGRA1, ADPRHL1, ANO1, ARL10, ASMTL, ATP2B4, BARHL1, BICRAL, BLK, C21orf58, CACNA1C, CACNA2D3, CAMSAP3, CBFA2T3, CCDC57, CCL24, CD5, CELF5, CEP170B, CHST8, CLMN, CLXN, COL5A1, CSDC2, CSN3, CTIF, DHRSX, DOCK5, DRC7, DUSP8, ELMOD1, FBL, FLT4, GFRA1, GPATCH8, GRAMD4, GRIFIN, GSE1, HMCN2, HPCAL1, INF2, ITGA8, JOSD2, KDM4B, KLHL26, KSR2, LAMA5, LOC400499, MACROD2, MCM5, MEGF11, METTL22, MEX3D, MUC2, MYO7B, NOS3, P2RY8, PEX5L, PLBD2, PSTPIP1, RIN3, RRBP1, SAMM50, SARDH, SBK3, SDK1, SEMA6B, SHANK2, SIGLEC12, SPNS3, SPPL2B, STKLD1, TAFA5, TDRD9, TMCO4, TMEM233, TMEM270, TNFAIP2, TP73, TRAPPC9, TYK2, VAPA, VAV2, YIF1B, ZNF273, ZNF536, ZNF831

Column: 41467_2023_43158_MOESM9_ESM.xlsx-B_Human_Porphyrin_Hits-symbol
Caption: mismatch and (3) overlapping with at least one CHEX priming site. This led to 32**6**  Supplementary Data 6
Genes (89): ABCC6, ADARB1, ADGRA1, ADPRHL1, ANO1, ARL10, ASMTL, ATP2B4, BARHL1, BICRAL, BLK, C21orf58, CACNA1C, CACNA2D3, CAMSAP3, CBFA2T3, CCDC57, CCL24, CD5, CELF5, CEP170B, CHST8, CLMN, CLXN, COL5A1, CRYBB2, CSDC2, CSN3, CTIF, DHRSX, DOCK5, DRC7, DUSP8, ELMOD1, FBL, FLT4, GFRA1, GPATCH8, GRAMD4, GRIFIN, GSE1, HMCN2, HPCAL1, INF2, ITGA8, JOSD2, KDM4B, KLHL26, KSR2, LAMA5, MACROD2, MCM5, MEGF11, METTL22, MEX3D, MUC2, MYO7B, NOS3, P2RY8, PEX5L, PLBD2, PSTPIP1, RIN3, RRBP1, SAMM50, SARDH, SBK3, SDK1, SEMA6B, SHANK2, SIGLEC12, SPNS3, SPPL2B, STKLD1, TAFA5, TDRD9, TMCO4, TMEM233, TMEM270, TNFAIP2, TP73, TRAPPC9, TYK2, VAPA, VAV2, YIF1B, ZNF273, ZNF536, ZNF831

Column: 41467_2023_43158_MOESM11_ESM.xlsx-Fig_4B-Unnamed_0
Caption: Source Data
Genes (45): ADCY2, BRINP3, CCDC148, CHD7, DLG2, DOCK4, FAM222B, HEY1, IGF1R, KCNH8, KCNK13, KREMEN1, LRRC45, LSR, MAFG, MCTS1, MEGF8, MMP17, NDUFAF1, PDGFA, PFDN1, PFKFB3, POLR2J3, RAC3, RASA4, RBFOX1, RTN1, SGCD, SH2D1A, SIRT7, SLC6A1, SLIT3, STAG2, SYPL1, TBCK, TEX13D, TIAM2, TNRC6C, TRIO, TRNP1, UBE2D2, USF2, YES1, ZFAT, ZNF536

Column: 41467_2023_43158_MOESM11_ESM.xlsx-Fig_4C-rho_0_9
Caption: Source Data
Genes (21): ANO10, BDNF, CDH8, CR1, DDX19B, FBXL20, FOXP1, HBM, JRKL, KHDRBS2, LRBA, LRRC7, NCALD, NHS, RTF1, SHISA6, SLC71A2, ST8SIA1, TMEM216, TNR, ZBTB18

Column: 41467_2023_43158_MOESM11_ESM.xlsx-Fig_4C-rho_-_0_9
Caption: Source Data
Genes (19): ABL2, DNAH6, EXOC4, FER, FOXN3, GALNT17, GRIN2B, ITPR2, MACROD2, NAE1, NRG1, PDGFD, PRKN, PSMA1, SAMD3, SLC2A9, SYNE1, SYT1, THSD4

Column: 41467_2023_43158_MOESM11_ESM.xlsx-Fig_4D-geneID
Caption: Source Data
Genes (19): ABL2, ANO10, DNAH6, EXOC4, FER, FOXP1, GRIN2B, HBM, ITPR2, KHDRBS2, MACROD2, NCALD, NRG1, PDGFD, PSMA1, SLC2A9, ST8SIA1, SYNE1, SYT1
